Paper: PMC7531161
Gene lists read by software from the paper's tables and supplementary files (Rummagene). Names were converted to human gene symbols, whatever the organism studied; row order is not kept.

Column: 12935_2020_1572_MOESM5_ESM.docx-0-TF
Caption: in the randomly regrouped training set (n = 272) and test set (n = 26**9**)  Additional file 5: Table S2. Co-expression analysis of DE TFs and immune-OS-related DE genes. The co-expression analysis result displays that there were interactions between 29 DE TFs and 17 immune-OS-related DE genes
Genes (29): WWTR1, NR2F2, YAP1, GREB1, SPDEF, E2F1, LMNB1, AR, EZH2, RFX2, NCAPG, CENPA, CBX2, ETS1, FOXM1, H2AX, STAT5A, SOX17, FOXP3, ESRRA, BATF, NR3C1, KAT2B, NR2F1, SNAI2, TTF2, TEAD1, LYL1, FOXK1

Column: 12935_2020_1572_MOESM5_ESM.docx-0-Immune_Gene
Genes (17): PDK1, NR2F1, THRB, BACH2, HDGF, BIRC5, TNFRSF4, PGR, NR3C1, LTA, ESRRA, SYTL1, VCAM1, TMSB15A, VIPR2, PTPN6, CCL28
